Paper: PMC12148195
Source: Rummagene, which extracts columns of genes from supplementary tables. Genes are given as human symbols even where the study used another organism, and not in the table's order.

Column: pone.0307345.s001.docx-0-Gene_symbol
Genes (17): ISM1 COL5A3 PRKCE TBX15 HSD17B2 TSPAN3 FNDC3B RBMS1 RPL5 TP53INP1 ZBTB33 PACSIN3 IGSF8 PLIN1 KRTCAP3 SERPINE1 MET

Column: pone.0307345.s002.docx-0-Gene_symbol
Genes (30): SOD3 FAM151A KRT19 HSD17B14 BLVRB LTBP2 RGS5 NR1H3 COL4A4 ITGBL1 POSTN ZBTB33 DNASE1L3 SMIM14 CHI3L1 NR5A2 NCAM2 GOLM1 JAG1 PACSIN3 GSN ASXL3 EFEMP1 CCL19 GLIS2 NFASC ITGA2 CYP2C19 AEBP1 FOLH1
